Paper: PMC11135151 (part 4 of 4)
Gene lists read by software from the paper's tables and supplementary files (Rummagene). Names were converted to human gene symbols, whatever the organism studied; row order is not kept.

Column: BTM2-9-e10519-s007.xlsx-U937_BEAS-2B_Vs_U937_Media-gene_name
Genes (2449): AARS1, ABCA2, ABCA7, ABCB7, ABCC10, ABCC4, ABHD10, ABHD11, ABHD13, ABHD17A, ABHD4, ABHD6, ABI1, ABLIM1, ACAA2, ACADSB, ACAP3, ACAT1, ACBD5, ACBD6, ACO1, ACSF2, ACSL1, ACSS1, ACTA2, ACVR1B, ACVR2B, ADA, ADAM8, ADAT1, ADCK5, ADCY4, ADGRA3, ADGRE2, ADGRL1, ADH5, ADIPOR1, ADISSP, ADNP, ADRB2, AEN, AFF2, AFG1L, AGAP6, AGBL5, AGER, AGTPBP1, AHCY, AHDC1, AHSA1, AIDA, AIF1, AIP, AKAP17A, AKAP8, AKR7A2, AKT3, ALDH6A1, ALDOA, ALDOC, ALG10B, ALG13, ALG2, ALKBH1, ALKBH5, ALKBH7, ALOX5AP, AMDHD2, ANAPC2, ANK2, ANKDD1A, ANKHD1, ANKMY1, ANKRD10, ANKRD13D, ANKRD16, ANKRD27, ANKRD28, ANKRD30BL, ANKRD36, ANKRD36B, ANKRD36C, ANLN, ANO10, ANO6, ANO8, ANO9, ANP32B, ANXA1, ANXA11, AOAH, AP1G2, AP1S1, AP2B1, AP3B1, AP3M2, AP4E1, AP5B1, AP5S1, APAF1, APBB1IP, APLP2, APMAP, APP, APPBP2, APPL1, ARCN1, ARF1, ARF5, ARFGAP1, ARFGAP2, ARFGEF1, ARGLU1, ARHGAP11B, ARHGAP15, ARHGAP35, ARHGAP9, ARHGDIB, ARHGEF11, ARHGEF19, ARHGEF3, ARHGEF7, ARID4B, ARIH1, ARL14EP, ARL17A, ARL6IP1, ARL6IP5, ARMC10, ARMC5, ARMCX5, ARNT, ARPC3, ARSK, ASAH1, ASB1, ASB6, ASB8, ASCC1, ASS1, ASTE1, ATAD1, ATAD3B, ATF2, ATF3, ATF7, ATG16L2, ATG2B, ATG4B, ATG4C, ATL3, ATOSA, ATP2C1, ATP5F1A, ATP5F1B, ATP5F1D, ATP5F1E, ATP5MC2, ATP5MG, ATP5MJ, ATP5PB, ATP5PD, ATP5PF, ATP5PO, ATP6AP1, ATP6AP2, ATP6V1B2, ATP6V1D, ATP6V1E1, ATP6V1F, ATP8B2, ATP9A, ATRAID, ATRN, ATXN10, ATXN1L, ATXN2, AURKA, AURKB, AXIN1, B2M, B3GALT6, B3GNT2, BACH1, BAG4, BAHCC1, BANP, BARX1, BATF, BAZ1B, BBC3, BCL10, BCL9L, BCLAF1, BCOR, BCORL1, BEND6, BET1, BHLHE40, BHLHE41, BICDL1, BIRC2, BIRC5, BLOC1S5, BLVRB, BMF, BOD1, BORCS6, BORCS8, BRAF, BRD3, BRD9, BRK1, BRME1, BRPF1, BRWD3, BSG, BST2, BTBD10, BTBD19, BTBD2, BTD, BTF3, BTG1, BTK, BUB1, BYSL, C11orf68, C12orf43, C12orf57, C12orf75, C18orf54, C19orf38, C19orf53, C1QTNF6, C1orf21, C20orf204, C22orf39, C2orf42, C2orf72, C2orf92, C5AR1, C6orf47, C9orf40, C9orf85, CA11, CAB39L, CACNA2D4, CACNB2, CACNB3, CALCOCO2, CAMKK1, CAMLG, CANX, CAPG, CAPN10, CAPRIN2, CARD9, CASP3, CASP8, CAT, CATSPER2, CBLB, CBX8, CCDC117, CCDC136, CCDC14, CCDC144A, CCDC150, CCDC167, CCDC174, CCDC188, CCDC22, CCDC28A, CCDC39, CCDC57, CCDC6, CCDC71, CCDC77, CCDC78, CCDC88B, CCDC9B, CCL2, CCL5, CCNA2, CCNB1IP1, CCNB2, CCND3, CCNG1, CCNG2, CCNI, CCNJ, CCSAP, CCT4, CD320, CD36, CD37, CD4, CD44, CD58, CD69, CD74, CD79A, CD99, CDADC1, CDC26, CDC42EP3, CDC5L, CDCA2, CDCA4, CDCA5, CDIPT, CDK1, CDK10, CDK11A, CDK19, CDK20, CDK2AP2, CDK7, CDK8, CDKN1B, CDT1, CEACAM19, CELSR3, CENATAC, CENPA, CENPT, CEP120, CEP19, CEP43, CEP57, CEP63, CEP83, CEPT1, CERCAM, CES1, CFAP36, CFAP44, CFD, CFDP1, CFP, CGAS, CHAC1, CHAF1A, CHCHD10, CHCHD2, CHCHD3, CHKA, CHMP2A, CHMP4B, CHMP5, CHMP6, CHORDC1, CHP1, CHST12, CHSY1, CHTF18, CHTF8, CIAO2A, CIAO2B, CIPC, CIRBP, CIRSR, CIZ1, CKS1B, CKS2, CLASP2, CLASRP, CLCF1, CLCN3, CLDN12, CLEC12B, CLEC1B, CLEC2D, CLIC2, CLINT1, CLIP2, CLK1, CLK4, CLMN, CLN3, CLNS1A, CLSPN, CLSTN3, CLTA, CLU, CLYBL, CMSS1, CNEP1R1, CNIH1, CNNM2, CNOT1, CNOT10, CNOT12, CNOT4, CNOT6, CNOT6L, CNPY3, CNTNAP1, CNTNAP4, CNTROB, COA3, COA8, COG2, COL9A2, COMMD10, COMMD6, COMMD7, COPB1, COPB2, COPG2, COPS4, COPS5, COPZ1, COQ5, COTL1, COX15, COX4I1, COX5B, COX6B1, COX7A2, COX7A2L, COX7C, COX8A, CPAMD8, CPAP, CPNE2, CPNE3, CPNE5, CPNE7, CPOX, CPQ, CPS1, CPT2, CPVL, CRACR2B, CREB1, CREBL2, CREBRF, CRIPT, CRNKL1, CRTAP, CRYL1, CSDE1, CSF2RB, CSNK1G1, CSNK2A2, CST3, CST7, CSTA, CSTB, CSTF2T, CTC1, CTDNEP1, CTDSP2, CTNNBL1, CTPS1, CTPS2, CTSB, CTSG, CTSH, CTSZ, CTXND1, CUEDC2, CUL4B, CUTA, CUX1, CWC27, CWF19L2, CXCL8, CXorf65, CYBB, CYBC1, CYBRD1, CYP27B1, CYP2S1, CYP4V2, CYP51A1, CYTH2, CYTH3, CYTH4, CYTIP, D2HGDH, DAD1, DAG1, DARS1, DBF4B, DBNL, DBP, DBT, DCAF16, DCAF7, DCAKD, DCP2, DCTN2, DDIT4, DDOST, DDX11, DDX21, DDX28, DDX39B, DDX3X, DDX42, DDX5, DDX50, DDX51, DECR1, DEDD2, DEF6, DENND3, DENND4B, DGCR8, DGKE, DGKG, DGKH, DGKQ, DHRS7, DHRSX, DHX33, DIAPH2, DIDO1, DIP2A, DISC1, DISP1, DLG1, DLG4, DLGAP4, DLK1, DLX1, DMAC1, DMAC2, DMAP1, DMTF1, DMXL2, DNAH1, DNAJA1, DNAJA3, DNAJB1, DNAJB9, DNAJC1, DNAJC11, DNAJC3, DNASE2, DNM1, DNMBP, DNPH1, DPF2, DPH2, DPH5, DPH7, DPM3, DPP8, DPY30, DPYSL2, DRAM2, DRG1, DSTN, DTNB, DTX2, DUS3L, DUSP10, DUSP16, DUSP2, DUSP3, DUSP4, DUSP5, DUSP6, DVL2, DYM, DYNC1I2, DYNLRB1, DZIP1L, E2F1, E2F2, E4F1, EAF2, EBLN2, EBP, EBPL, ECH1, ECHDC2, ECSIT, EDEM1, EDRF1, EEF1A1, EEF1B2, EEF2, EEF2KMT, EEIG1, EFCAB7, EFL1, EGR1, EGR3, EHMT2, EIF1, EIF1B, EIF2A, EIF2AK3, EIF2B2, EIF2D, EIF2S3, EIF3A, EIF3D, EIF3E, EIF3F, EIF3H, EIF3I, EIF3K, EIF3L, EIF4A1, EIF4A2, EIF4B, EIF4EBP1, EIF4G1, ELFN2, ELK4, ELMO1, ELOB, ELOVL5, ELP4, EME2, EML6, EMP3, ENGASE, ENO3, ENOSF1, ENTPD4, ENTR1, EOGT, EP400, EPB41, EPG5, EPM2AIP1, EPOR, EPS15, EPS15L1, ERCC1, ERG28, ERGIC1, ERGIC3, ERICH1, ERMARD, ERMP1, ERN1, ERP29, ERP44, ERVW-1, ESCO1, ESD, ESPL1, ETFA, ETHE1, ETNK1, ETV5, EVI2A, EWSR1, EXOC4, EXOSC4, EXOSC6, EXT2, EYA3, F11R, F13A1, F2RL3, F3, FAAP100, FAF1, FAM110A, FAM120C, FAM124A, FAM135B, FAM162A, FAM193A, FAM220A, FAM227A, FAM229A, FAM3A, FAM53B, FAM86B1, FAN1, FANCA, FANCD2, FAP, FASTKD1, FASTKD3, FAU, FBL, FBLIM1, FBXL4, FBXL6, FBXO10, FBXO34, FBXO38, FBXO41, FBXO5, FBXO8, FBXO9, FCAR, FCGR2C, FCGRT, FCHSD1, FCHSD2, FDFT1, FGFRL1, FHIP2B, FIG4, FIGNL1, FKBP11, FKBP8, FKBPL, FLI1, FLOT1, FLRT1, FNBP4, FNDC3A, FNIP2, FNTA, FOS, FOSB, FOSL1, FOSL2, FOXK2, FOXN2, FOXO3, FOXO4, FPR2, FRAT2, FRRS1, FSD1L, FTL, FUCA1, FUS, FUT4, FUT8, FXR1, FXYD5, G2E3, GAB2, GAB3, GABARAPL2, GABBR1, GAL3ST4, GALK2, GALNT2, GALNT3, GALNT7, GANAB, GAPDH, GAS6, GATAD2B, GBE1, GCC1, GDI2, GEMIN2, GEN1, GFI1, GGA1, GGCT, GGNBP2, GID4, GIGYF1, GIMAP2, GINS4, GIPR, GK5, GKAP1, GLB1, GLE1, GLG1, GLI4, GLRX, GLUL, GM2A, GMEB1, GMFG, GMIP, GMNN, GMPR2, GNA13, GNAI2, GNAS, GNL2, GNPDA1, GNPTAB, GNS, GOLGA4, GOLGA6L7, GOLGA6L9, GOLGA7, GOLGA8B, GOLGA8J, GOLGA8K, GOLGA8M, GOLGA8N, GOLGA8O, GOLGA8S, GOLGB1, GOLPH3L, GP1BA, GPBP1, GPC2, GPCPD1, GPHN, GPNMB, GPR107, GPR132, GPR135, GPR156, GPR183, GPR75, GPR84, GPRASP3, GPX1, GPX4, GRAMD4, GRHL1, GRIN2C, GRIPAP1, GRN, GSDMD, GSTO1, GTF2E2, GTF2F1, GTF2F2, GTF2H2C, GTF2H5, GTF2IRD2, GTF3C4, GUSB, H1-2, H1-4, H1-5, H2AC11, H2AC13, H2AC6, H2AX, H2BC11, H2BC12, H2BC13, H2BC17, H2BC21, H2BC5, H3-3A, H3C2, H3C3, H4C2, H4C3, H4C5, HADH, HADHA, HADHB, HAUS4, HAUS5, HAUS7, HBEGF, HBP1, HCFC1, HCFC2, HCK, HDAC2, HDAC5, HDAC8, HDLBP, HEBP1, HELB, HEMK1, HEMK2, HERPUD1, HEXA, HEXD, HGS, HHAT, HHEX, HIBADH, HIGD2A, HINFP, HINT1, HINT3, HIPK1, HIRIP3, HK3, HLA-A, HLA-B, HLA-C, HLA-E, HLX, HMG20A, HMGA1, HMGCL, HMGCR, HMOX1, HNRNPC, HNRNPDL, HOXA11, HOXA13, HOXC6, HP1BP3, HPF1, HSD17B11, HSDL1, HSF4, HSH2D, HSP90AB1, HSP90B1, HSPA12B, HSPA1A, HSPA1B, HSPA5, HSPA8, HSPB1, HSPH1, HTR2B, HTRA4, HUS1, IARS1, IBA57, ID2, IDH2, IER2, IFIH1, IFIT1, IFITM2, IFNGR2, IFT46, IFT52, IGBP1, IGFBP2, IGIP, IGLL1, IK, IL10RA, IL11RA, IL13RA1, IL16, IL17RA, IL18, IL27RA, IL2RG, IL3RA, IL6R, ILRUN, IMMT, IMPDH2, INAVA, ING1, ING4, INKA2, INPP5E, INTS10, INTS13, INTS6, INTS6L, IPO5, IPO7, IQGAP3, IRAK2, IRF2, ISCA2, ISG20L2, ISYNA1, ITGA7, ITGAX, ITGB2, ITM2B, ITM2C, ITPKB, ITPKC, ITPR3, ITPRIP, JADE3, JAG1, JAG2, JAK2, JAZF1, JMJD4, JMJD6, JMJD7-PLA2G4B, JMY, JTB, JUN, JUNB, JUND, KANK2, KARS1, KAT14, KAT2A, KAT7, KATNBL1, KAZALD1, KBTBD11, KBTBD7, KCMF1, KCNAB3, KCNE3, KCNMB3, KCNN2, KCNQ1, KCP, KCTD2, KCTD21, KCTD7, KCTD9, KDELR1, KDELR2, KDM1B, KDM3A, KDM5B, KDM7A, KEAP1, KIAA1614, KIF18A, KIF20A, KIF4A, KIFAP3, KIFBP, KIFC2, KIFC3, KLF10, KLHDC10, KLHL12, KLHL17, KLHL18, KLHL24, KLHL7, KLKB1, KMT5B, KNTC1, KPNB1, KRABD3, KRCC1, KRI1, KRTCAP2, KTN1, L3HYPDH, LACC1, LAGE3, LAIR1, LAMTOR4, LAPTM4A, LAPTM5, LASP1NB, LAT, LAT2, LATS1, LCLAT1, LCMT2, LDAF1, LDAH, LDHB, LDLR, LEMD2, LEO1, LEPR, LEPROT, LETMD1, LHPP, LIAS, LIG4, LIPA, LITAF, LIX1L, LMAN1, LMAN2, LMAN2L, LMBRD1, LNPK, LNX2, LONP2, LPCAT4, LRCH4, LRIF1, LRMDA, LRP10, LRP8, LRPAP1, LRPPRC, LRRC14, LRRC28, LRRC45, LRRC56, LRRFIP2, LSM2, LSM3, LSM7, LTA4H, LTAP1, LTB4R, LTB4R2, LTO1, LTV1, LURAP1L, LUZP1, LY6E, LY6G5B, LYSMD3, LYSMD4, MAF1, MAFF, MAFK, MAGED2, MAK16, MAN2A1, MAN2B1, MAN2C1, MANBA, MAP10, MAP2K2, MAP2K5, MAP3K1, MAP3K4, MAP3K6, MAPK12, MAPK14, MARCHF1, MARF1, MARK4, MARS2, MAS1, MASP2, MAST1, MAT2A, MAT2B, MATR3, MAZ, MBNL2, MCCC1, MCM8, MCTS1, MCU, MDH1, MEA1, MEAF6, MED14, MED15, MED21, MED22, MED23, MED28, MED8, MEF2D, METAP1, METTL1, METTL15, METTL22, METTL9, MEX3B, MEX3C, MFAP1, MFF, MFSD2A, MFSD8, MGAT4A, MGME1, MGST2, MGST3, MICA, MICAL1, MICALL2, MICB, MIDEAS, MIMS2, MINDY3, MIPOL1, MKRN1, MKRN2, MLC1, MLEC, MLLT3, MLLT6, MMP14, MMP2, MMS19, MMS22L, MMUT, MNAT1, MND1, MNMIP1, MNT, MOAP1, MOB3A, MOCS3, MORC3, MORF4L1, MPC2, MPO, MPV17L, MPV17L2, MRNIP, MROH1, MRPL10, MRPL11, MRPL15, MRPL18, MRPL37, MRPL43, MRPL45, MRPL9, MRPS14, MRPS17, MRPS18B, MRPS22, MRPS27, MRPS35, MRPS5, MRPS9, MS4A14, MS4A7, MSH3, MSI2, MSL2, MSL3, MSMO1, MSRB2, MSRB3, MSTO1, MT-CYB, MT-ND3, MT-ND4, MT-ND5, MT-ND6, MT1F, MT1G, MT2A, MTA3, MTCH1, MTFR1, MTG1, MTHFD1L, MTIF2, MTIF3, MTMR6, MUC19, MVK, MXI1, MYB, MYBBP1A, MYC, MYH7B, MYL5, MYL6B, MYNN, MYO19, MYO7B, MYO9B, MYSM1, MZF1, N4BP2L2, NAA38, NABP1, NACA, NADSYN1, NAGLU, NAP1L1, NARS2, NBAS, NBEAL2, NBPF11, NBPF12, NBPF15, NBR1, NCAPD2, NCDN, NCF4, NCK2, NCOA5, NCOA6, NCOR2, NDC80, NDE1, NDFIP1, NDOR1, NDRG3, NDUFA1, NDUFA12, NDUFAB1, NDUFAF2, NDUFAF3, NDUFB11, NDUFB4, NDUFB5, NDUFB7, NDUFS4, NDUFS5, NDUFV2, NEIL1, NEIL3, NEK2, NEK3, NEK7, NELFA, NENF, NEU1, NEURL1B, NFATC2IP, NFE2L2, NFIL3, NFKBIA, NFKBID, NFKBIL1, NFRKB, NFS1, NFU1, NGLY1, NIBAN3, NIP7, NIPAL3, NIPSNAP2, NISCH, NKAP, NKG7, NKTR, NLK, NLRC5, NLRP3, NME7, NMI, NNT, NOA1, NOB1, NOC3L, NOL6, NOM1, NOP2, NOP53, NOP56, NOSIP, NOXA1, NPC2, NPIPA5, NPIPB15, NPIPB3, NPIPB4, NPIPB5, NPM1, NR1H2, NR2C1, NR3C1, NRBP1, NRBP2, NRP2, NSA2, NSMCE1, NSMCE2, NSMF, NSUN2, NT5DC3, NTAN1, NTNG2, NUB1, NUCB1, NUCB2, NUDCD3, NUDT9, NUP107, NUP43, NUPR1, NXF1, NXN, OFD1, OGFOD2, OLA1, OPHN1, OPLAH, OPN3, OPTN, ORC1, ORC2, OS9, OSBP, OSBPL7, OSER1, OSGEPL1, OST4, OSTC, OSTF1, OTUD1, OXA1L, P2RX1, P4HA1, P4HB, PABPC1, PABPC4, PAIP1, PAIP2, PAK1, PAM, PAM16, PAN2, PANK1, PAPLN, PAQR6, PARK7, PARP12, PARP16, PASK, PATL1, PATL2, PAXBP1, PBX3, PBXIP1, PCBD1, PCBP2, PCCA, PCCB, PCED1A, PCGF1, PCGF3, PCM1, PCMTD1, PCNT, PCSK7, PCYOX1, PDCD4, PDCD7, PDE12, PDE4D, PDE4DIP, PDIA6, PDK1, PDXDC1, PDZD11, PDZD8, PEF1, PER2, PEX11B, PEX12, PEX13, PEX6, PFAS, PFDN5, PGBD4, PGF, PGGHG, PHAF1, PHB2, PHF20, PHF21A, PHF3, PHF7, PHGDH, PHKG2, PHLPP1, PHLPP2, PIAS1, PIBF1, PIDD1, PIGC, PIGK, PIGL, PIGT, PIGU, PIGW, PIK3CG, PIK3IP1, PIK3R1, PIM1, PIP4P2, PIP5K1B, PIR, PITPNC1, PKD1, PKD2, PKDREJ, PKN1, PKP4, PLA2G15, PLA2G4A, PLAC8, PLAUR, PLCB2, PLCG1, PLD1, PLD3, PLD6, PLEK, PLEKHB2, PLEKHF2, PLEKHG2, PLIN2, PLIN3, PLIN4, PLK3, PLOD1, PLOD3, PLP2, PLPBP, PLXNA1, PLXNB1, PM20D2, PMAIP1, PML, PMM1, PMM2, PNISR, PNO1, PNPLA7, PNPLA8, PNPT1, PNRC1, POC1A, POC5, POGLUT1, POLD3, POLDIP3, POLE, POLE2, POLK, POLR1A, POLR1D, POLR1E, POLR1H, POLR2G, POLR2J, POLR2J3, POLR3GL, POLR3H, POP1, POT1, POU2F1, PPA1, PPARG, PPARGC1B, PPCDC, PPDPF, PPIA, PPIB, PPID, PPIH, PPIL2, PPIL4, PPM1D, PPP1CC, PPP1R15A, PPP1R18, PPP1R3B, PPP1R9B, PPP2R2A, PPP2R3B, PPP2R5A, PPP2R5C, PPP2R5D, PPP3R1, PPP4R3B, PPP6R3, PPRC1, PPT1, PPWD1, PQBP1, PRCP, PRDM8, PRDX5, PRDX6, PREPL, PRIM2, PRKCSH, PRKD3, PRKRA, PRMT2, PRMT6, PRMT7, PROCR, PROS1, PRPF38B, PRPF6, PRR22, PRRC2C, PRSS27, PRSS53, PRSS57, PRTN3, PRX, PSAP, PSD4, PSEN1, PSMB5, PSMB8, PSMB9, PSMC6, PSMD10, PSMD4, PSME1, PSMF1, PSMG2, PSMG4, PSRC1, PSTPIP2, PTBP2, PTDSS1, PTK2B, PTPDC1, PTPN2, PTPN7, PTPRA, PTPRE, PTTG1, PTTG1IP, PURA, PUS1, PUS7, PUS7L, PWWP2B, PYCARD, PYCR3, PYGO2, PYROXD1, QPRT, QRSL1, QSER1, QSOX2, QTRT1, QTRT2, R3HDM1, RAB11A, RAB11FIP5, RAB13, RAB17, RAB23, RAB33B, RAB3D, RAB3GAP1, RAB44, RAB4A, RAB5B, RAB6A, RABEP1, RABEPK, RABGAP1, RABL2A, RABL2B, RACGAP1, RACK1, RALA, RALB, RALBP1, RALGDS, RAP1A, RAP1GDS1, RAP2A, RAPGEF3, RAPGEFL1, RARG, RASSF3, RASSF5, RBBP5, RBBP6, RBL1, RBM12, RBM22, RBM3, RBM33, RBM39, RBM5, RBM6, RBM7, RBMX2, RCBTB1, RCC1, RCSD1, RDX, RECQL4, RELCH, RELT, REST, RETN, RETREG2, RETREG3, RFC1, RFFL, RFTN1, RFX1, RFX3, RFX7, RFX8, RGS10, RGS16, RGS2, RHOA, RHOT1, RHOT2, RHPN1, RIC8B, RIMKLB, RIMOC1, RIN3, RIOX1, RIPK3, RIT1, RNASEH2A, RNF10, RNF103, RNF111, RNF113A, RNF114, RNF122, RNF126, RNF130, RNF144A, RNF167, RNF181, RNF19B, RNF20, RNF213, RNF34, RNF38, RNPC3, RNPEPL1, ROMO1, RORB, RP9, RPA2, RPE, RPF2, RPGR, RPL10, RPL10A, RPL11, RPL12, RPL13, RPL13A, RPL14, RPL15, RPL18, RPL18A, RPL19, RPL21, RPL22, RPL23, RPL23A, RPL24, RPL26, RPL27, RPL27A, RPL28, RPL29, RPL3, RPL30, RPL31, RPL32, RPL34, RPL35, RPL35A, RPL36, RPL36A, RPL37, RPL37A, RPL38, RPL39, RPL4, RPL41, RPL5, RPL6, RPL7, RPL7A, RPL8, RPL9, RPLP0, RPLP1, RPLP2, RPN1, RPN2, RPS10, RPS11, RPS12, RPS13, RPS14, RPS15, RPS15A, RPS16, RPS17, RPS18, RPS19, RPS19BP1, RPS2, RPS20, RPS21, RPS23, RPS24, RPS25, RPS26, RPS27, RPS27A, RPS28, RPS29, RPS3, RPS3A, RPS4X, RPS5, RPS6, RPS7, RPS8, RPS9, RPSA, RPUSD3, RPUSD4, RRAGD, RRAS, RRM2, RRP1, RRP15, RRP7A, RRS1, RSBN1, RSKR, RSL1D1, RSRC2, RSRP1, RTCA, RTF2, RTL10, RTL6, RTN3, RTRAF, RUFY1, RUNX1, S100A10, S100A6, S100PBP, SACK1D, SACS, SAFB, SAMTOR, SAP18, SAP30L, SAPCD1, SARAF, SAT1, SCAMP1, SCAPER, SCCPDH, SCD, SCD5, SCLT1, SCMH1, SCP2, SCPEP1, SCRIB, SCUBE3, SCYL2, SDCCAG8, SDE2, SDF2, SDHA, SEC11A, SEC13, SEC23A, SEC24A, SEC24D, SEC31A, SEC61A2, SELENOI, SELPLG, SEM1, SEMA4C, SERF2, SERHL2, SERINC3, SERINC5, SERP1, SERPINA1, SERPINB2, SERTAD3, SESN1, SESN2, SETD1A, SETD2, SEZ6L2, SFI1, SFMBT2, SFPQ, SFXN2, SGF29, SGK1, SGSM2, SH2B2, SH2B3, SH3BGRL, SH3BP2, SH3GLB1, SH3KBP1, SH3PXD2A, SH3RF3, SH3TC1, SHCBP1, SHFL, SHISA5, SIK2, SIMC1, SIRT2, SIRT7, SKIC2, SKIL, SLA, SLC16A5, SLC16A6, SLC17A5, SLC17A9, SLC19A1, SLC1A3, SLC22A4, SLC23A2, SLC25A12, SLC25A16, SLC25A23, SLC25A26, SLC25A28, SLC25A29, SLC25A3, SLC25A30, SLC25A32, SLC25A35, SLC25A38, SLC25A5, SLC25A6, SLC29A2, SLC2A1, SLC2A3, SLC35E1, SLC35E3, SLC37A1, SLC37A2, SLC39A11, SLC39A9, SLC40A1, SLC44A1, SLC49A3, SLC5A6, SLC6A6, SLC7A11, SLC7A5, SLC7A6, SLC9A3, SLC9A8, SLCO4A1, SLF2, SLPI, SLX4IP, SMAD2, SMAD3, SMAD4, SMAP1, SMARCAL1, SMARCD2, SMDT1, SMG5, SMG9, SMIM14, SMIM20, SMIM26, SMIM3, SMNDC1, SMS, SMYD3, SNAPC3, SNAPC4, SND1, SNRK, SNRNP48, SNRNP70, SNRPD2, SNU13, SNW1, SNX16, SNX2, SNX21, SNX27, SNX3, SNX5, SNX6, SOCS4, SOCS5, SOCS7, SOD1, SON, SORCS2, SORD, SOS2, SOWAHD, SP100, SPART, SPATA12, SPATA31H1, SPATC1, SPATS2, SPCS2, SPDYE16, SPDYE3, SPG21, SPNS1, SPOP, SPRED2, SPRY2, SPRY4, SPRYD4, SQLE, SRD5A1, SREBF1, SREBF2, SRF, SRI, SRP14, SRPK2, SRPK3, SRRM1, SRRM2, SRSF2, SRSF4, SRSF5, SRSF6, SRSF7, SSH2, SSH3, SSR2, SSR3, SSR4, ST13, ST6GAL1, STAG3, STAR, STARD10, STAT5A, STAT6, STAU1, STK24, STK3, STK36, STK39, STMN1, STN1, STOX2, STRADA, STRIP2, STT3A, STX10, STX2, STX8, STXBP2, STYXL1, SUCLA2, SUCLG1, SUCLG2, SUDS3, SUFU, SUGT1, SUMF2, SUMO2, SUN1, SUPT3H, SYCP2, SYF2, SYNGAP1, SYTL1, SZT2, TACC1, TADA2B, TAF12, TAF1A, TAF1C, TAF1D, TAF5, TAGLN, TAOK3, TAP1, TARBP1, TASL, TASOR2, TBC1D1, TBC1D15, TBC1D2B, TBC1D5, TBCA, TBL1XR1, TBL2, TCAIM, TCF12, TCIRG1, TCP10L, TDG, TDRD9, TECR, TENT4B, TENT5C, TEP1, TERF2IP, TESK1, TESMIN, TEX264, TFE3, TFG, TFPT, TFRC, TGFBR1, THAP2, THAP3, THBS3, THEM4, THG1L, THRAP3, THYN1, TICRR, TIFA, TIGAR, TIMM17B, TIMM23B, TIMM9, TIMP1, TIPARP, TKT, TLE2, TM2D3, TM7SF3, TMA7, TMBIM1, TMC6, TMC8, TMED3, TMED4, TMED9, TMEM101, TMEM106C, TMEM120A, TMEM121B, TMEM138, TMEM14C, TMEM154, TMEM177, TMEM185B, TMEM219, TMEM242, TMEM245, TMEM263, TMEM267, TMEM38B, TMEM39A, TMEM59, TMEM60, TMEM63A, TMEM63C, TMEM79, TMEM81, TMEM9, TMEM91, TMLHE, TMOD3, TMPRSS9, TMSB10, TNF, TNFAIP1, TNFAIP3, TNFRSF10D, TNFRSF12A, TNFRSF13C, TNIK, TNKS, TNN, TNNT1, TNRC18, TOB2, TOE1, TOLLIP, TOMM7, TONSL, TOP1MT, TP53, TP53BP2, TP53INP2, TPCN1, TPCN2, TPP1, TPRG1L, TPT1, TRAF1, TRAF3IP2, TRAF3IP3, TRAF4, TRAF5, TRAF6, TRAIP, TRAK2, TRAPPC1, TRAPPC5, TRAPPC6A, TRIB3, TRIM23, TRIM26, TRIM32, TRIM37, TRIM4, TRIM41, TRIM66, TRIM69, TRIM71, TRIP11, TRMT10C, TRMT112, TRMT1L, TRMT6, TROAP, TRPM4, TRPV6, TSC22D1, TSC22D2, TSC22D3, TSEN2, TSKU, TSPAN14, TSPAN32, TSPAN33, TSPOAP1, TTC14, TTC27, TTC31, TTC34, TTC7A, TTC9C, TTF2, TTN, TUB, TUBD1, TUBGCP5, TUBGCP6, TUG1, TUT1, TWNK, TXN, TXN2, TXNDC12, TXNDC15, TXNIP, TXNL1, TXNL4B, TYRO3, TYW1, TYW3, U2AF1, U2SURP, UBA52, UBAC2, UBAP1L, UBE2G2, UBE2H, UBE2L6, UBE2R2, UBE2W, UBE4B, UBFD1, UBIAD1, UBL3, UBL5, UBL7, UBQLN2, UBR2, UBR3, UBXN1, UBXN11, UBXN2B, UCKL1, UFC1, UFSP1, UFSP2, UIMC1, ULK3, UNC5C, UPF1, UPF3B, UQCC2, UQCR10, UQCRB, UQCRC1, UQCRC2, UQCRH, URB2, URGCP, USF2, USO1, USP28, USP31, USP36, USP4, USP40, USP51, USP8, UST, UTP15, UTP23, UTP3, UVSSA, UXT, VAMP1, VAMP2, VAMP4, VAMP8, VAT1, VAV3, VCPIP1, VCPKMT, VDAC2, VEGFA, VENTX, VIM, VIPAS39, VKORC1, VPS35, VPS35L, VPS37A, VPS41, VRK3, VTI1B, VWCE, WAC, WARS2, WASF2, WASHC3, WBP1L, WDR47, WDR48, WDR6, WDR62, WDR73, WDR83OS, WDR90, WDR97, WDTC1, WHAMM, WIPF1, WIZ, WRNIP1, WSB1, XPO7, XPOT, XRCC1, XRCC2, XRN2, YBX1, YEATS2, YIF1B, YIPF1, YIPF2, YIPF3, YPEL2, YPEL5, YWHAE, ZBED8, ZBTB18, ZBTB24, ZBTB34, ZBTB40, ZBTB41, ZBTB5, ZC3H12B, ZC3H12D, ZC3H15, ZC3H4, ZC3H6, ZC3H7A, ZCCHC3, ZCCHC7, ZDHHC9, ZER1, ZFAND3, ZFP1, ZFYVE1, ZFYVE19, ZFYVE21, ZKSCAN4, ZMIZ2, ZMYM2, ZMYM4, ZNF117, ZNF124, ZNF133, ZNF134, ZNF143, ZNF154, ZNF169, ZNF17, ZNF182, ZNF184, ZNF197, ZNF2, ZNF202, ZNF224, ZNF26, ZNF266, ZNF268, ZNF276, ZNF277, ZNF282, ZNF316, ZNF319, ZNF324, ZNF331, ZNF335, ZNF343, ZNF35, ZNF416, ZNF420, ZNF436, ZNF443, ZNF449, ZNF469, ZNF524, ZNF548, ZNF549, ZNF550, ZNF551, ZNF552, ZNF558, ZNF559, ZNF581, ZNF583, ZNF587, ZNF587B, ZNF596, ZNF609, ZNF616, ZNF644, ZNF649, ZNF652, ZNF654, ZNF655, ZNF671, ZNF672, ZNF70, ZNF74, ZNF749, ZNF75A, ZNF76, ZNF764, ZNF766, ZNF773, ZNF776, ZNF780A, ZNF780B, ZNF783, ZNF784, ZNF786, ZNF789, ZNF830, ZNF92, ZNG1A, ZNHIT6, ZRANB1, ZSCAN25, ZSCAN31, ZSCAN5A, ZSWIM3, ZYG11A, ZYG11B, ZZZ3

Column: BTM2-9-e10519-s001.xlsx-BEAS-2B_U937_Vs_BEAS-2B_media-Gene_ID; BTM2-9-e10519-s001.xlsx-BEAS-2B_U937_Vs_BEAS-2B_media-gene_name
Genes (39): AMOTL2, BHLHE40, CCN2, CHMP1B, CSRNP1, DUSP1, DUSP5, EDN1, EGR1, EGR2, EGR3, FOS, GADD45A, HBEGF, HES1, IER2, IER3, IER5, IL6, JUNB, KLF10, KLF2, KLF6, KLF9, MYC, NOCT, NR4A1, PIM1, PLK2, RIMS3, RIPK4, RND3, SAT1, SGK1, SPRY1, STX3, TRIB1, ZBTB39, ZFP36

Column: BTM2-9-e10519-s003.xlsx-Proteins_-_UA_Vs_UM-Unnamed_3
Genes (55): ARHGEF18, ARID2, BCL2, CACNA2D1, CDAN1, DEGS1, DHFR, DHRS1, DIAPH3, DLGAP5, DNAJB12, DOP1B, ELP4, EPB41L1, ERI1, ERMP1, H2AC6, HRAS, HSP90B1, IFIT1, ISYNA1, LANCL2, MATR3, MELK, MT-ND4, MVD, NDUFV2, NHERF1, NR2C2AP, PAPPA, PBXIP1, PIK3CG, PIK3R1, PIP5K1B, PLAUR, PLCB2, PLK1, PTPRF, RBM4B, RPS6KA5, RRM2, SHARPIN, SNW1, SQLE, SSH3, TFRC, TP53, TPM1, TRIM65, TUBB2B, UBAP2, UBE2T, WDR45B, ZMYM2, ZNF451

Column: BTM2-9-e10519-s003.xlsx-Proteins_-_UB_Vs_UM-Unnamed_3
Genes (72): AAMDC, ANKLE2, ANLN, ANXA13, ASPM, ATG16L1, CAMK1, CASK, CEP44, CORO2B, CRIP1, DIAPH3, DLG1, DNM1, EGLN1, EIF4A1, EPB41L1, ERBIN, GFM2, GNE, GOPC, H2AC6, HACD2, HAUS3, HERC5, HRAS, HSBP1, IFIT1, ISYNA1, KIF16B, LEMD3, LRP1, MARCKSL1, MATR3, MELK, MIA3, MIDEAS, MT-ND4, MTFR1, MTMR2, NCAPH2, NCEH1, NDUFV2, NIPSNAP3A, OSGEPL1, PCF11, PICALM, PIK3CG, PIK3R1, PIP5K1B, PLCB2, PTPRF, RAB24, RBM4B, RPP38, SACK1H, SDHAF2, SDR39U1, SIRT3, SLC27A2, SMDT1, SQLE, SSH3, TARBP1, TGOLN2, TOMM7, TOR4A, TP53, TPM1, TWSG1, VTI1A, WDR6

Column: BTM2-9-e10519-s006.xlsx-A_U_Vs_A_M-Unnamed_3
Genes (42): ASAP1, ATG9A, BAIAP2, CADM4, DAPK3, DSN1, DTX3L, ERBIN, GPN3, IMPA2, IPO13, IRF3, ITGB5, KIF4A, MAP2K4, NAA40, NUDT16, PALM, PDE1C, PEG10, PLAUR, PLCG1, PLOD1, PPP4R3A, PRCP, PTGR2, RBM3, RFC3, SARM1, SHPK, SLC26A4, SLC38A1, SNAP29, TMEM245, TOP2A, TRIO, TRIP13, UBAC1, URB1, USP22, ZMYM3, ZNF22

Column: BTM2-9-e10519-s005.xlsx-B_U_Vs_B_M-Unnamed_3
Genes (24): ANXA13, ARMCX3, COG8, DTX3L, ECT2, GDAP1, GOLGA5, HMGCS1, INTS13, IRF2BPL, ITGB5, KIAA2013, MITD1, NCF4, NIPBL, PCYT2, PEX11B, RBM47, SGSH, SH3BP1, TGFBR1, TM9SF1, TSPAN3, WDR74
